Gene lists read by software from the paper's tables and supplementary files (Rummagene). Names were converted to human gene symbols, whatever the organism studied; row order is not kept.

Genes (8): BCL2, CARD11, CDK7, EIF4A1, EIF4E, GAPDH, MYC, PARP1
Column: 10020_2022_534_MOESM2_ESM.xlsx-Table_1-Unnamed_0
Caption: (Thermo Scientific). All primer sequences included in the study are listed in Additional file **2**  Additional file 2: Supplemental Table 1. Sequence of the primers and probes used. Supplemental Table 2. Compounds screened, their corresponding Molport ID and IUPAC names (screen 1). Supplemental Table 3. Compounds screened, their corresponding Molport ID and IUPAC names (screen 2). Supplemental Table 4. IC50 values of selected RBFs compound in a panel of five DLBCL cell lines using WST-1 assay

Paper: PMC9441068
